Paper: PMC10286830 (part 1 of 2)
Gene lists read by software from the paper's tables and supplementary files (Rummagene). Names were converted to human gene symbols, whatever the organism studied; row order is not kept.

Column: Table_2.xlsx-M1_vs_M0_APA-Gene_Symbol
Caption: and obtained a dataset consisting of 3'UTR-APA and IPA mRNA isoforms relative expression differences (**Supplementary Data 2**)  Relative expression differences and p-value of genes with APA and IPA differences calculated by Apalyzer in M1 vs. M0 macrophages, M1+RKO vs. M1 and M+HCT15 vs. M1  Click here for additional data file
Genes (1708): AAAS, AARS2, AASDHPPT, ABCA1, ABCB7, ABCC1, ABHD10, ABHD12, ABHD13, ABHD2, ABHD4, ABHD6, ABI1, ABTB1, ACAP2, ACCS, ACER3, ACLY, ACOT13, ACOT9, ACOX3, ACSL5, ACTR2, ACTR8, ACVRL1, ADA, ADAM10, ADAM17, ADH5, ADIPOR1, ADIPOR2, ADK, ADNP, AFDN, AFG1L, AFG3L2, AFTPH, AGGF1, AGO3, AGPS, AGTRAP, AHCTF1, AKAP13, AKAP8, AKIP1, AKIRIN2, ALDH16A1, ALDH1A1, ALDH3B1, ALG13, ALG2, ALG3, ALKBH7, ALMS1, ALPK1, ALYREF, AMMECR1, AMPD3, AMZ2, ANG, ANKH, ANP32E, ANXA11, ANXA7, AP1B1, AP1S2, AP2A1, AP2A2, AP3S1, AP5S1, APBB1IP, APC, APMAP, APOC2, APPBP2, APTX, ARF3, ARHGAP17, ARHGAP18, ARHGAP26, ARHGAP35, ARHGAP5, ARHGAP9, ARHGEF10L, ARHGEF11, ARHGEF40, ARHGEF9, ARID1A, ARL14EP, ARL4C, ARL6IP1, ARMC10, ARMC8, ARMCX3, ARMH3, ARNT, ARPC1A, ARPC4-TTLL3, ARPC5, ARRDC1, ARSA, ARSB, ASAH1, ASB1, ASCL2, ASL, ASXL1, ATAD2B, ATF2, ATF5, ATF7IP, ATG10, ATG16L2, ATG2B, ATG4C, ATL3, ATMIN, ATOX1, ATP1B1, ATP2B1, ATP5MG, ATP6AP2, ATP6V0C, ATP6V1B2, ATP6V1D, ATP8B4, ATRX, AURKA, AVL9, AZI2, AZIN1, B3GNT8, B4GALT5, B4GALT7, BABAM2, BACE1, BAG1, BAZ2A, BBS4, BCAP29, BCL2, BCL2L13, BDH2, BFAR, BICD2, BICRAL, BID, BKGD, BLCAP, BLTP2, BLTP3A, BLTP3B, BNIP3L, BPNT2, BPTF, BRAF, BRAP, BRCC3, BRD7, BRI3BP, BRWD1, BSDC1, BSG, BTD, C11orf24, C14orf119, C14orf93, C19orf12, C19orf47, C2CD2L, C2orf68, C3AR1, C6orf120, C6orf89, CACUL1, CADM1, CAMK2G, CAMLG, CANT1, CANX, CAPZB, CARHSP1, CASP9, CAST, CAVIN3, CBFB, CBX3, CC2D1B, CCAR2, CCDC149, CCDC82, CCDC88A, CCDC9, CCDC90B, CCDC92, CCDC97, CCNC, CCNG2, CCNK, CCNY, CCNYL1, CCPG1, CCRL2, CCSER2, CD109, CD164, CD40, CD44, CD47, CD59, CD68, CD82, CD83, CD86, CD9, CDC34, CDC42, CDC42SE1, CDCA4, CDIP1, CDK19, CDPF1, CDYL, CEBPB, CEBPD, CELF1, CELF2, CELF6, CENPO, CEP250, CEP350, CEPT1, CERS4, CERT1, CFAP410, CFD, CGGBP1, CHCHD7, CHD4, CHD8, CHKA, CHMP2B, CHPF2, CHRNB1, CHST7, CHURC1, CIAO1, CIB1, CINP, CIRSR, CISD2, CLASP2, CLEC16A, CLEC7A, CLIC4, CLIP4, CLMN, CLN5, CLSTN1, CLTC, CLUH, CMTM6, CNOT10, CNOT2, CNOT6L, CNOT8, COL8A2, COMMD1, COMMD9, COMT, COPG2, COPS6, COPS7A, COPS7B, COPZ1, CORO1C, COX5A, COXFA4L3, CPNE3, CPNE8, CPOX, CPSF6, CPSF7, CREB1, CREG1, CRELD1, CREM, CRNKL1, CROT, CRTAM, CRTAP, CRTC1, CSE1L, CSF1, CSF1R, CSF2RB, CSF3R, CSK, CSNK1D, CSNK1G1, CSNK2A1, CSTB, CSTF1, CTBS, CTC1, CTDSP2, CTDSPL, CTIF, CTNNA1, CTSS, CTSZ, CUL1, CUL4A, CUL4B, CWC15, CXXC5, CXorf38, CYB561A3, CYB5R3, CYBB, CYBRD1, CYCS, CYFIP1, CYFIP2, CYLD, CYP27A1, CYP2U1, CYSTM1, CYTIP, DAB2, DAG1, DAP, DAPP1, DBT, DCAF11, DCAF13, DCAF5, DCAF6, DCP1A, DCTD, DCTN2, DCUN1D2, DDOST, DDRGK1, DDX19B, DDX42, DDX46, DDX52, DDX56, DECR1, DELE1, DENND1B, DENND1C, DENND3, DENND4A, DERL1, DEXI, DHDDS, DHODH, DHX32, DHX34, DHX40, DICER1, DLD, DLGAP4, DMAC2L, DNAAF9, DNAJA1, DNAJB11, DNAJB12, DNAJC19, DNAJC5, DNAJC8, DNASE2, DNM2, DNPEP, DOCK10, DOCK11, DOT1L, DPH3, DPH5, DPP9, DPYD, DRAM2, DRG2, DROSHA, DSTYK, DTWD1, DTX2, DUS4L, DUSP10, DUSP3, DUSP6, DVL3, DYM, DYNC1I2, DYNLT3, DYRK2, E2F6, EAPP, EBNA1BP2, ECHDC1, ECM1, EDC3, EDEM1, EDF1, EED, EEF1A1, EEF1AKMT3, EEIG1, EEPD1, EFCAB14, EFHD2, EGR2, EIF1, EIF1AD, EIF1AX, EIF2B3, EIF2S2, EIF2S3, EIF4A1, EIF4A3, EIF4B, EIF4E3, EIF4G3, ELAC2, ELAVL1, ELF4, ELL, ELMOD2, ELOC, ELP6, EMC1, EMC3, EMILIN2, EMSY, ENC1, ENGASE, ENTR1, EPB41L3, EPG5, EPHB2, EPOR, EPSTI1, ERBIN, ERC1, ERCC1, EREG, ERMAP, ERP44, ETS2, ETV6, EVI2A, EVI2B, EXOC3, EXOC7, EXOSC2, EZR, F11R, FADS1, FAF2, FAM110A, FAM114A2, FAM13A, FAM199X, FAM204A, FAM20A, FAM32A, FAM50A, FAM91A1, FAR1, FARP1, FAS, FASN, FASTKD2, FBP1, FBRS, FBRSL1, FBXL5, FBXO22, FBXO25, FBXO32, FBXO38, FBXO9, FBXW2, FBXW7, FCHO2, FCRLA, FDFT1, FDX1, FECH, FEM1B, FEZ2, FGD4, FIP1L1, FKBP15, FKBP1A, FLCN, FLNB, FLVCR1, FLVCR2, FMNL3, FNDC3B, FOXK1, FOXK2, FOXN3, FOXO1, FOXP1, FRA10AC1, FRMD4A, FRYL, FYRD1, FZD1, FZD2, G3BP1, GABARAPL2, GALC, GALM, GBA1, GBGT1, GBP2, GCA, GDE1, GDI2, GDPGP1, GEMIN6, GEMIN8, GET4, GFER, GFOD1, GGACT, GGNBP2, GHITM, GIMAP1, GIMAP4, GK, GLB1, GLG1, GLIPR1, GLRX3, GLYR1, GMEB2, GMIP, GMPR2, GMPS, GNAI3, GNG7, GNGT2, GNL3L, GOLGA2, GOLGB1, GOLIM4, GOLT1B, GOPC, GOSR1, GOT1, GPAT4, GPATCH4, GPATCH8, GPBP1, GPD2, GPI, GPN1, GPN3, GPR183, GPRIN3, GPS1, GRAMD4, GRB10, GRB2, GRK2, GRK3, GRK6, GRPEL1, GRSF1, GSE1, GSK3B, GSN, GSPT2, GSR, GSTO1, GTF2F1, GTF2H1, GTF3C2, GTF3C4, H3-3B, H6PD, HACD3, HACD4, HADH, HADHB, HCCS, HDAC11, HEATR1, HEATR3, HEATR5A, HEBP1, HERC2, HERC3, HEXA, HEXB, HGF, HIGD1A, HIPK2, HLCS, HLX, HMCES, HMG20A, HMGB1, HMGN2, HMGN3, HMGN5, HMOX2, HNMT, HNRNPA3, HNRNPDL, HNRNPF, HNRNPLL, HNRNPM, HNRNPUL2, HOMER2, HPS1, HPSE, HS1BP3, HSD17B11, HSD17B4, HSP90AA1, HSPA13, HSPA4, HSPA9, HSPBAP1, HTATSF1, HTRA2, HTT, HYCC1, IBA57, IBTK, ICAM1, IDS, IER3IP1, IFFO1, IFI44L, IFNAR2, IFT122, IFT38, IGBP1, IGF1R, IGFLR1, IKBKB, IKZF1, IKZF5, IL10RA, IL13RA1, IL17RA, IL18BP, IL1RN, IL6R, IMP4, INCENP, ING1, INKA2, INPP5K, INSIG1, INTS1, INTS3, INVS, IPO13, IQSEC1, IQSEC2, IRAK2, IRF5, IRGQ, ISCA1, ISCU, ITGA6, ITGAM, ITGB2, ITGB3, ITGB5, ITPR2, ITPRIPL2, IVNS1ABP, JADE2, JARID2, JKAMP, JOSD1, JPT1, JUN, KAT6B, KATNA1, KBTBD7, KCMF1, KCNMB4, KCTD7, KDELR1, KDM2B, KEAP1, KGD4, KHSRP, KIAA0930, KIAA2013, KIF1C, KLHDC10, KLHL18, KLHL2, KLHL24, KLHL36, KLHL42, KLHL6, KMO, KMT2C, KPNA4, KRAS, KRIT1, KSR1, LAMTOR1, LANCL2, LAPTM5, LARP4, LARP4B, LARS1, LASP1, LCP2, LDB1, LDHA, LDLRAD4, LEMD2, LETM1, LHFPL2, LIMS1, LIPA, LLPH, LPAR1, LPCAT2, LPGAT1, LPP, LPXN, LRFN1, LRP12, LRPPRC, LRRC28, LSM11, LSM12, LST1, LTA4H, LTBP2, LUC7L, LZTFL1, MACROH2A1, MAFB, MAGOHB, MALT1, MAML2, MAN1A1, MAN2A2, MAN2C1, MANF, MAP3K1, MAP3K20, MAPK1, MAPK1IP1L, MAPK9, MAPKAPK5, MARK3, MAT2A, MATR3, MAU2, MAVS, MBD2, MBNL3, MBOAT1, MCM3AP, MCM4, MCMBP, MCTP1, MDFIC, MDM4, ME1, MED13L, MED14, MED26, MED29, MEF2C, MEMO1, METRNL, METTL14, MFF, MFHAS1, MFNG, MFSD1, MFSD11, MFSD6, MGAT1, MGAT2, MGLL, MGST3, MICOS10, MID1IP1, MIDN, MIEF2, MIER1, MIS18BP1, MITF, MKLN1, MKRN1, MKRN2, MLEC, MLLT6, MLXIP, MMADHC, MMP19, MNT, MOB3C, MORC2, MOSPD1, MPEG1, MPI, MR1, MRGBP, MRPL14, MRPL3, MRPL32, MRPL33, MRPL44, MRPL47, MRPL51, MRPL52, MRPS11, MRPS21, MRPS23, MRPS30, MRPS6, MRS2, MSANTD3, MSL2, MSRB1, MTA2, MTAP, MTG2, MTHFSD, MTIF2, MTMR1, MTMR12, MTMR2, MTMR3, MTMR9, MTR, MTRES1, MTURN, MTX2, MXD4, MYL5, MYO10, MYO1E, MYO5A, MYO9B, MYOM1, N4BP2L1, NAGA, NAGK, NAP1L1, NARS1, NAXE, NBN, NCBP2, NCKAP1L, NCOA1, NCOA3, NCOR2, NDFIP1, NDOR1, NDRG3, NDUFA2, NDUFA9, NDUFAB1, NDUFB3, NDUFB5, NDUFC2, NDUFS1, NDUFS2, NDUFV3, NECAP2, NEDD4L, NEK9, NEMF, NFAM1, NFATC2IP, NFIC, NFKBIA, NFKBID, NFKBIE, NFKBIZ, NFS1, NFX1, NFXL1, NFYA, NFYC, NGLY1, NIF3L1, NIFK, NIPA1, NIPA2, NIPAL2, NIPSNAP3A, NKAP, NLK, NOA1, NOB1, NOCT, NONO, NOTCH2, NPEPL1, NR1H2, NR2C1, NSMCE4A, NSUN2, NSUN4, NUCB1, NUDC, NUDCD2, NUDT18, NUDT21, NUMBL, NUP214, NUP54, NXF1, NXPE3, OAZ1, OAZ2, OGA, OGFOD2, OGFRL1, OLFML2B, OPRL1, ORAI1, ORAI2, ORAI3, ORMDL2, OS9, OSBPL2, OSBPL5, OSER1, OSGIN2, OSTC, OSTF1, OTULIN, OTULINL, OXA1L, P2RX7, PADI2, PAFAH1B1, PAFAH2, PAGR1, PAIP1, PAK1, PAK2, PALS1, PAN2, PANK2, PANX1, PAPSS1, PAPSS2, PAQR8, PARP11, PARVB, PARVG, PATL1, PBLD, PBRM1, PBX3, PCM1, PCMT1, PCNX1, PCYOX1, PDCD11, PDCD4, PDCL, PDE6B, PDHA1, PDHB, PDLIM5, PDPK1, PDS5A, PDXK, PECAM1, PELI2, PEX11A, PEX13, PFDN4, PGAM1, PGAP6, PGK1, PGP, PGS1, PHACTR2, PHB1, PHETA1, PHF23, PHF8, PHLDA3, PHLDB3, PHYH, PHYKPL, PI4K2A, PID1, PIGH, PIGN, PIK3AP1, PIK3C3, PIK3CB, PIK3IP1, PINK1, PINX1, PIP4P2, PIP5K1C, PITPNC1, PLA2G12A, PLAGL1, PLCB2, PLCB3, PLCG2, PLCL2, PLD1, PLEKHG2, PLEKHO1, PLGRKT, PLIN2, PLPP3, PLXNA1, PML, PMPCB, PNN, POC1A, POGK, POGZ, POLA2, POLDIP3, POLR1D, POLR1E, POLR2G, POLR2J, POLR2L, POLR3D, POLR3K, POMP, POP4, PPA2, PPARGC1B, PPHLN1, PPIA, PPIC, PPM1L, PPM1N, PPP1CC, PPP1R21, PPP1R8, PPP2R2A, PPP2R2D, PPP2R3A, PPP2R5C, PPP4R3A, PPP6R2, PPRC1, PRDM1, PRDM2, PRDM4, PRDX6, PRELID1, PREPL, PRKACB, PRKAR2A, PRKD3, PRMT2, PRMT9, PROSER3, PRPF38B, PRPF40A, PRPS1, PRPSAP1, PRR13, PRR5L, PRRC2B, PRXL2A, PRXL2C, PSAP, PSD4, PSEN2, PSMA4, PSMA5, PSMA7, PSMC6, PSMD11, PSMD7, PSMD8, PSMF1, PSMG1, PSMG4, PTBP3, PTDSS1, PTDSS2, PTEN, PTGES3, PTGR3, PTGS1, PTMA, PTP4A1, PTP4A2, PTPN9, PTPRC, PTPRM, PUM1, PUM2, PURB, PYCARD, PYROXD1, QPRT, QSER1, R3HCC1, RAB10, RAB27A, RAB2A, RAB35, RAB3GAP1, RAB42, RAB4A, RAB7A, RABEP1, RABGAP1L, RABGEF1, RABIF, RAC1, RAD1, RAE1, RALA, RALY, RAMAC, RAP1B, RARS1, RASAL1, RASSF4, RBM18, RBM41, RBM4B, RBM8A, RBMX, RBPJ, RCL1, RCSD1, REEP4, REEP5, RELT, REPIN1, REPS1, REPS2, RESF1, RETREG2, RFC1, RFFL, RFWD3, RGP1, RHBDF2, RHOF, RHOT1, RHOU, RILPL2, RIOK1, RIPK2, RLF, RMDN1, RMND5B, RMP64, RNASEH2B, RNASEH2C, RNASET2, RNF121, RNF126, RNF135, RNF14, RNF141, RNF146, RNF213, RNF24, RNF7, ROCK1, RPAIN, RPL13A, RPL14, RPL22, RPL22L1, RPL23, RPL27A, RPL36, RPL38, RPL41, RPL8, RPP14, RPP25, RPRD2, RPS15, RPS16, RPS19, RPS23, RPS27, RPS6KA1, RPS6KA2, RPSA, RPUSD2, RRAGC, RSBN1L, RTF2, RTL10, RUBCN, RUFY3, RUNDC1, RUNX1, RUSC1, RWDD4, S100PBP, SAMD4A, SAP18, SAP30BP, SAP30L, SAR1A, SAT1, SBF1, SCAF4, SCAMP2, SCFD2, SCYL2, SDAD1, SDC2, SDF4, SEC22A, SEC24A, SEC31A, SEC62, SEC63, SEL1L3, SELENOP, SELPLG, SEPHS1, SERBP1, SERF2, SERP1, SERPINB1, SESTD1, SETD3, SETDB2, SFT2D3, SGPP2, SH3BGRL, SH3BP2, SH3GLB1, SIAH2, SIDT2, SIGLEC15, SIK3, SIL1, SIN3A, SIPA1L1, SIRAL1, SIRAL2, SKIC3, SKIL, SLA, SLAIN2, SLC12A6, SLC15A3, SLC16A6, SLC1A4, SLC20A2, SLC22A23, SLC23A2, SLC25A33, SLC25A37, SLC25A45, SLC27A4, SLC29A3, SLC2A5, SLC30A9, SLC31A1, SLC35A1, SLC35A5, SLC35B4, SLC35E1, SLC35E3, SLC35H1, SLC38A12, SLC39A11, SLC39A13, SLC41A2, SLC43A2, SLC44A2, SLC45A4, SLC46A3, SLC49A4, SLC4A11, SLC5A3, SLC66A2, SLC67A2, SLC68A1, SLC6A8, SLC71A1, SLC7A11, SLC7A6OS, SLC8A1, SLCO2B1, SLFN5, SLU7, SMAD2, SMAP1, SMAP2, SMARCA4, SMARCA5, SMARCAD1, SMARCE1, SMCHD1, SMCO4, SMG9, SMIM7, SMUG1, SMURF2, SMYD4, SNAP23, SNAP29, SNCA, SNRPG, SNTB1, SNTB2, SNX10, SNX13, SNX14, SNX19, SNX2, SNX24, SNX27, SNX33, SNX5, SNX8, SNX9, SOAT1, SOCS6, SOD1, SORL1, SORT1, SPATA13, SPATA2, SPATA33, SPCS1, SPCS2, SPCS3, SPINT2, SPP1, SPPL3, SPRYD3, SPSB1, SPTLC1, SRBD1, SREBF2, SREK1IP1, SRF, SRGN, SRP54, SRP68, SRP72, SRPK2, SRRD, SRSF3, SRSF4, SRSF6, SRSF7, SSBP2, SSH2, ST13, ST3GAL1, ST7, STARD3, STARD3NL, STK11, STK16, STK24, STK38L, STK40, STMP1, STN1, STRN3, STT3A, STX17, STX18, STX3, STX7, STXBP5, SUB1, SUGP2, SUGT1, SUMO1, SUMO2, SUN2, SUPT6H, SWAP70, SYAP1, SYF2, SYNCRIP, SYNRG, SYP, SYT17, SYTL3, SZT2, TAB2, TADA2B, TAF3, TAF8, TANGO2, TANGO6, TARS1, TATDN2, TAX1BP1, TAX1BP3, TBC1D1, TBC1D15, TBC1D22A, TBC1D24, TBC1D30, TBC1D8, TBC1D9, TBC1D9B, TBCC, TBCD, TCEA1, TCERG1, TCF4, TCF7L2, TCHP, TCN2, TECPR1, TEP1, TEX261, TFCP2, TFDP2, TGFB1, TGIF1, TGOLN2, THEM4, THG1L, THOC5, THOC7, TIAL1, TIGD5, TIMCC, TIMELESS, TIMM10, TIMM13, TIMM17A, TIMM8A, TIMM9, TINF2, TLE3, TLE4, TLR1, TLR2, TLR7, TM2D1, TM2D2, TM6SF1, TM7SF3, TM9SF2, TM9SF4, TMBIM4, TMBIM6, TMCO6, TMED5, TMED8, TMEM106A, TMEM120A, TMEM131L, TMEM138, TMEM164, TMEM165, TMEM170A, TMEM170B, TMEM179B, TMEM18, TMEM185B, TMEM242, TMEM265, TMEM267, TMEM33, TMEM38B, TMEM41B, TMEM43, TMEM50B, TMEM53, TMEM59, TMEM63A, TMEM86A, TMEM87B, TMEM94, TMX4, TNFRSF11A, TNFRSF1B, TNFSF13B, TNIK, TNIP1, TNPO1, TOM1L2, TOMM20, TP53RK, TPCN1, TPM4, TPMT, TPR, TPT1, TRA2B, TRAF3, TRAF7, TRAM1, TRAPPC2L, TRERF1, TRIM13, TRIM14, TRIM24, TRIM33, TRIO, TRIP11, TRMT10B, TRMT2A, TRMT5, TRNAU1AP, TRNT1, TRPV2, TSEN15, TSN, TSPAN15, TSPAN31, TTC28, TTC39B, TTC7A, TTC9C, TUBA1C, TUBA4A, TULP3, TUSC2, TXNDC12, TXNL1, TXNRD1, UBA5, UBAC1, UBAP1, UBASH3B, UBE2D2, UBE2D3, UBE2F, UBE2I, UBE2J1, UBE2J2, UBE2K, UBE2L3, UBE2N, UBE3A, UBE3B, UBE3C, UBN2, UBOX5, UBR1, UBR2, UBR3, UBR5, UBR7, UBTD2, UBXN6, UGDH, UGGT1, UNC13D, UNKL, UQCC1, UQCC2, UQCRB, UQCRH, URM1, USP14, USP19, USP22, USP3, USP30, USP32, USP36, USP4, USP40, USP46, USP47, USP7, UVRAG, VCF1, VDAC2, VEZF1, VKORC1L1, VMA21, VOPP1, VPS26B, VPS26C, VPS29, VPS35, VPS35L, VPS37A, VPS51, VPS53, VPS54, VTA1, VWA5A, WDFY1, WDFY2, WDR1, WDR13, WDR41, WDR43, WDR45, WDR91, WFS1, WIPF1, WIPI2, WIZ, WNK1, WSB1, WSB2, XBP1, XPO4, XPO7, XRCC5, XRN1, XTBD1, YAF2, YARS1, YIPF4, YKT6, YLPM1, YRDC, YTHDC2, YTHDF1, YTHDF2, YWHAB, YWHAQ, YWHAZ, ZBED4, ZBTB20, ZBTB3, ZBTB40, ZBTB41, ZBTB44, ZBTB46, ZBTB47, ZBTB7A, ZC2HC1A, ZC3H10, ZC3H12D, ZC3H13, ZC3H18, ZC3H6, ZC3H7B, ZC3H8, ZC3HAV1, ZDHHC17, ZDHHC2, ZDHHC4, ZDHHC7, ZFAND3, ZFAND5, ZFP36L1, ZFPM1, ZFTRAF1, ZFX, ZFYVE1, ZFYVE26, ZHX3, ZKSCAN4, ZMAT1, ZMYM4, ZMYND8, ZNF142, ZNF146, ZNF148, ZNF2, ZNF236, ZNF266, ZNF276, ZNF281, ZNF292, ZNF318, ZNF354A, ZNF410, ZNF438, ZNF445, ZNF462, ZNF467, ZNF48, ZNF516, ZNF592, ZNF597, ZNF598, ZNF623, ZNF706, ZNF777, ZNF839, ZPR1, ZRANB2, ZSCAN26, ZSWIM6, ZSWIM7, ZZEF1

Column: Table_2.xlsx-M1_vs_M0_IPA-gene_symbol
Genes (1447): AAK1, ABCA1, ABCA7, ABCB8, ABCC3, ABCC5, ABCG1, ABHD12, ABHD14A-ACY1, ABHD18, ABR, ABTB2, ACAD10, ACBD4, ACO2, ACOT8, ACOT9, ACOX3, ACSF3, ACTN1, ACYP2, ADA2, ADAM10, ADAP2, ADARB1, ADCY7, ADD1, ADK, AFF1, AFMID, AGAP3, AGBL5, AGO4, AHNAK, AHRR, AIG1, AK2, AK6, AKAP13, AKAP9, AKIRIN2, ALCAM, ALDH3B1, ALG10B, ALG13, ALG9, ALOX5, ALPK1, AMACR, AMBRA1, AMDHD2, AMFR, AMMECR1, AMY2B, AMZ2, ANAPC16, ANAPC7, ANGEL2, ANKH, ANKHD1, ANKHD1-EIF4EBP3, ANKLE2, ANKMY1, ANKRD10, ANKRD11, ANKRD13A, ANKRD28, ANKRD42, ANKRD44, ANKRD50, ANKRD54, ANKS6, ANO10, ANP32B, ANXA11, ANXA4, AP1S2, AP2B1, AP3S2, APMAP, APOBEC3F, APOL3, APOO, APP, ARB2A, ARHGAP22, ARHGAP35, ARHGEF10L, ARID1B, ARID4B, ARIH2, ARK2N, ARL16, ARMC7, ARMC8, ARMC9, ARMH3, ARPC4-TTLL3, ARPIN, ARPIN-AP3S2, ARSB, ARSD, ASAH1, ASCC2, ASCC3, ASPH, ASRGL1, ASXL1, ATE1, ATF5, ATF6, ATF7IP2, ATG10, ATG7, ATOX1, ATP11B, ATP13A3, ATP2A2, ATP2C1, ATP5MF, ATP5MF-PTCD1, ATP6V1B2, ATP6V1H, ATRX, ATXN1, ATXN7, AUH, AZI2, B9D2, BACH1, BAIAP2, BANP, BAZ1A, BAZ2B, BCAP29, BCAS3, BCAT1, BCCIP, BCL2L13, BCL2L2-PABPN1, BCL6, BCL7C, BCOR, BCR, BET1, BET1L, BFAR, BICD1, BICRAL, BID, BIVM-ERCC5, BLOC1S6, BLZF1, BMERB1, BMP1, BMP2K, BORCS5, BORCS7, BORCS8, BORCS8-MEF2B, BPGM, BPTF, BRAF, BRAP, BRD3, BRD4, BRF1, BRI3, BRWD1, BSDC1, BTBD7, BTD, BTN3A2, BUB3, C15orf40, C20orf96, C22orf39, C2CD2, C2orf68, C5orf24, C8orf44-SGK3, C8orf76, C9orf72, CABIN1, CACNA2D4, CAMK1D, CAPG, CAPRIN1, CAPS2, CAPZB, CARD8, CASK, CASP4, CAST, CATSPER3, CBFA2T2, CBL, CBR4, CBX5, CBX7, CCAR1, CCDC125, CCDC126, CCDC32, CCDC66, CCDC88A, CCDC88C, CCNL1, CCNL2, CCPG1, CCSER2, CCT4, CD164, CD36, CD44, CD55, CD58, CDC34, CDC42, CDIN1, CDK11B, CDK13, CDKAL1, CDV3, CEBPZOS, CELF1, CELF2, CELSR1, CENPP, CEP250, CEP295, CEP57, CEP68, CEP89, CERCAM, CERK, CFAP36, CFDP1, CFLAR, CHAMP1, CHCHD3, CHD1L, CHD2, CHD9, CHID1, CHMP3, CHP1, CHPT1, CHST15, CHURC1-FNTB, CIRBP, CIRSR, CLASRP, CLCN3, CLEC16A, CLEC7A, CLIP4, CLN3, CNDP2, CNIH3, CNIH4, CNNM2, CNOT3, CNOT4, CNOT7, CNOT9, CNPY2, CNPY3-GNMT, CNRIP1, CNTLN, COA1, COG3, COG8, COMMD10, COMMD3-BMI1, COP1, COPA, COPZ1, COQ4, CORO7-PAM16, COTL1, COX11, CPM, CPNE1, CPPED1, CPQ, CPSF6, CRAT, CREB1, CREB3L2, CREBBP, CREBL2, CREBZF, CREM, CRYL1, CRYZL1, CSF1, CSNK1A1, CSNK1E, CSNK1G1, CSNK2A2, CSPP1, CSTF3, CTDSP1, CTR9, CTSB, CTSC, CTSZ, CTTN, CUEDC1, CUL1, CUL4A, CUX1, CWF19L1, CXorf38, CYB561A3, CYB5R3, CYB5R4, CYFIP1, CYP4V2, CYSTM1, CYTH1, DAB2, DAP, DAPK1, DARS1, DAZAP2, DBF4B, DCAF1, DCAF10, DCAF6, DCAF7, DCAF8, DCP2, DDHD2, DDX5, DDX60L, DEF8, DELE1, DENND10, DENND1A, DENND3, DENND5A, DEPTOR, DEXI, DFFA, DHDDS, DHFR, DHRS12, DHRS7, DHX15, DHX30, DIAPH2, DIDO1, DIP2A, DISP1, DMXL2, DNAAF9, DNAH1, DNAJB6, DNAJC21, DNAJC4, DNMT3A, DOCK7, DOK3, DOT1L, DPP9, DPYD, DRAM1, DRAM2, DST, DTD1, DTNB, DTWD1, DUSP18, DUSP22, DYNLT2B, EEFSEC, EHBP1, EIF2B5, EIF2D, EIF3A, EIF3E, EIF3H, EIF3J, EIF4A2, EIF4E2, ELAVL1, ELF2, ELMO1, ELOB, ELOVL5, EMC3, ENDOV, ENOSF1, ENSA, ENTPD1, EPC2, EPS15, ERCC1, ERCC4, ERCC6, ERGIC1, ERGIC3, ERI1, ERICH1, ERN1, ERV3-1, ERV3-1-ZNF117, ESYT2, ETNK1, ETV5, EVL, EXD3, EXOSC7, EXT2, FAAP20, FAM120AOS, FAM120B, FAM13B, FAM149B1, FAM177A1, FAM193A, FAM20C, FAM219B, FAM228B, FAM53C, FAN1, FARP2, FBRSL1, FBXL17, FBXO3, FBXO32, FBXO34, FBXW2, FBXW7, FDFT1, FDPS, FGD6, FGFR1, FGFR1OP2, FKBP1A, FLAD1, FLCN, FMC1-LUC7L2, FMN1, FMNL3, FNBP1, FNDC3B, FNIP1, FOXK1, FOXK2, FOXN3, FRMD4A, FRMD4B, FSD1L, FTH1, FTSJ1, FUBP1, FUCA2, FXR1, FXYD6-FXYD2, FYB1, GAA, GABPB1, GAK, GALK2, GALNS, GALNT2, GANC, GART, GASK1A, GASK1B, GCDH, GCH1, GCNT2, GFM2, GFOD1, GGCX, GID4, GIT2, GLB1, GLRX3, GLS, GNA12, GNAQ, GNAS, GNB1L, GNB4, GOLGA4, GOLM1, GON4L, GPATCH2, GPATCH2L, GPC4, GPCPD1, GPN2, GPNMB, GPR107, GRAMD1A, GRHPR, GRK6, GSK3B, GSTM4, GTF2H1, H2AJ, H2AZ2, HAPSTR1, HAUS4, HBP1, HDAC8, HDLBP, HEATR5A, HECTD2, HECTD4, HELQ, HERC2, HERC4, HEXA, HEXB, HINFP, HIPK2, HIVEP3, HMG20A, HNMT, HNRNPA1, HNRNPA3, HNRNPD, HNRNPDL, HP1BP3, HPF1, HPS1, HPS3, HS2ST1, HS3ST1, HS3ST3B1, HSF1, HSF4, HSP90AA1, HSPA14, HSPBAP1, HSPE1-MOB4, HSPH1, HTATIP2, HTT, HUS1, HYAL3, ICOSLG, IDE, IDI1, IDS, IFIH1, IFNAR1, IGF2R, IGHMBP2, IKBIP, IKBKB, IL10RB, IL16, IL17RA, IL18, IL1R1, IL4I1, IL6R, ILF3, ILKAP, IMMP2L, INF2, ING3, ING5, INO80D, INPP4A, INTS10, IP6K2, IQGAP1, IQSEC2, ISY1-RAB43, ITFG1, ITFG2, ITPR1, ITPRID2, ITSN2, IVNS1ABP, JADE1, JAK1, JARID2, JDP2, JMJD6, JMJD7-PLA2G4B, KAT14, KAT7, KAT8, KCTD13, KCTD20, KDM2A, KDM3B, KDM4C, KDM5B, KHDRBS1, KIAA0319L, KIAA0586, KIAA0930, KIAA1958, KICS2, KIDINS220, KIF13A, KIF1B, KIF2A, KIFC3, KIN, KLC1, KLHL22, KLHL24, KLHL28, KLHL5, KMT5B, KPNA1, KYAT3, KYNU, LACTB, LAMP1, LAMP2, LARP1, LATS2, LCOR, LCORL, LDLRAD4, LEPROTL1, LFNG, LHFPL2, LHPP, LIN52, LINS1, LLGL2, LMAN2, LMNA, LNPEP, LNPK, LONP2, LPCAT2, LPIN2, LPP, LRCH1, LRCH4, LRMDA, LRP10, LRR1, LRRC24, LRRFIP1, LRRFIP2, LTAP1, LUC7L, LUC7L2, LUC7L3, LY75-CD302, LYST, LZIC, MAEA, MAF, MAML2, MANBA, MAP2K4, MAP3K20, MAP3K5, MAP3K8, MAP6D1, MAPK1, MAPKAP1, MATR3, MBD1, MBNL3, MBP, MBTPS1, MCTP1, MDFIC, MDH2, ME1, MECP2, MECR, MED13, MED13L, MED14, MED15, MED23, MED31, MED8, MEF2A, MESD, METTL15, METTL21A, METTL25B, METTL6, MFSD11, MGAT1, MGAT4A, MGLL, MIB2, MICAL1, MICOS10, MICOS10-NBL1, MIMS2, MKKS, MKNK1, MKRN1, MKS1, MLH1, MLLT10, MMP24-AS1-EDEM2, MOB4, MOSMO, MPDU1, MPHOSPH8, MPI, MPND, MRAS, MROH1, MRPL2, MRPL43, MRPL46, MRPS11, MRPS25, MRPS28, MRPS6, MRTFA, MSL1, MTA3, MTCL2, MTERF4, MTHFD1, MTHFD1L, MTMR14, MTOR, MTRES1, MTRF1, MTSS1, MVB12A, MVD, MVP, MYCBP2, MYO15B, MYO18A, MYO19, MYO9B, MZF1, N4BP2L1, N4BP2L2, NAA38, NAAA, NADSYN1, NAF1, NAP1L1, NASP, NBEAL1, NBPF1, NBR1, NCBP3, NDE1, NDFIP1, NDST1, NDST2, NDUFS4, NDUFS7, NECTIN2, NEDD4L, NEDD8-MDP1, NEU3, NF1, NFATC1, NFATC3, NFX1, NHLRC3, NIN, NIPAL3, NIPBL, NISCH, NIT1, NLRC5, NME1-NME2, NMNAT1, NNT, NOM1, NPC1, NPEPL1, NPL, NPM1, NR3C1, NRF1, NRP1, NRP2, NSD2, NSD3, NSL1, NSMCE1, NSMCE2, NT5C2, NT5C3A, NUB1, NUCKS1, NUMB, NUP107, NUP58, NUP85, NUP98, OAS1, OAS2, OAS3, OCIAD1, ODF2, OGA, OGFOD2, OLFML2B, OPA3, OSBPL1A, OSCP1, OXR1, P2RY11, PAAF1, PABIR2, PABPC1, PACS2, PADI2, PAK2, PANK2, PAPOLA, PAQR8, PARN, PARP9, PARPBP, PATZ1, PAXBP1, PBRM1, PCBD1, PCBP2, PCCA, PCGF3, PCGF5, PCIF1, PCM1, PCMT1, PCMTD1, PCNX2, PCYOX1, PDCD2, PDCD6, PDHA1, PDK2, PDK3, PDLIM5, PDS5A, PDSS2, PEDS1-UBE2V1, PFKFB2, PFKFB3, PGBD3, PGM3, PGPEP1, PHF12, PHF19, PHF20, PHF20L1, PHF7, PHKA2, PHKB, PHKG2, PHTF1, PHTF2, PHYKPL, PIAS2, PICALM, PIGG, PIGQ, PIGT, PIGZ, PIK3C2A, PIK3C3, PILRA, PITPNC1, PITRM1, PLA2G4C, PLAA, PLAUR, PLB1, PLCB3, PLD1, PLEKHA8, PLIN2, PLPBP, PLPP5, PLPP7, PLXDC2, PML, PMPCB, PNKD, PNPLA7, POC1B, POLR1D, POU6F1, PPAN-P2RY11, PPARA, PPARD, PPHLN1, PPIE, PPIP5K2, PPM1A, PPM1B, PPP1CC, PPP1R12C, PPP1R3F, PPP1R7, PPP2R1B, PPP2R2D, PPP2R5C, PPP3CB, PPP4R3B, PPP6R3, PRCP, PRDM2, PREP, PREX1, PRKACA, PRKACB, PRKAR1A, PRKAR2A, PRKRIP1, PRKX, PRMT2, PRMT2IP, PRP4K, PRPF40A, PRRC1, PRRC2C, PSAP, PSIP1, PSMA4, PSMF1, PSMG2, PSPC1, PTBP3, PTDSS2, PTEN, PTGES3, PTGS1, PTP4A2, PTPN18, PTPN2, PTPRA, PTPRJ, PUM1, PWWP2A, PYM1, QKI, QTGAL, QTMAN, R3HDM2, RAB10, RAB18, RAB27A, RAB28, RAB31, RAB3GAP1, RAB5A, RABEP1, RABGAP1L, RABGEF1, RABL6, RAD51C, RAD52, RALBP1, RALGAPA1, RALGPS1, RALY, RAPGEF3, RAPH1, RARRES1, RASA1, RASAL2, RASGRP2, RASSF4, RASSF5, RB1, RBBP6, RBCK1, RBFOX2, RBM14-RBM4, RBM19, RBM23, RBM25, RBM33, RBM39, RBM4, RBM41, RBM43, RBM47, RBM6, RBMX, RC3H2, RCC1, RCOR3, RER1, REV1, RFX2, RGS12, RGS20, RHOF, RHOT1, RIN2, RIN3, RMDN1, RNASE4, RNASEH2B, RNASET2, RNF103-CHMP3, RNF123, RNF130, RNF135, RNF213, RNF214, RNF220, RNMT, RO60, RPAP2, RPAP3, RPL17-C18orf32, RPL29, RPL31, RPL34, RPL36A-HNRNPH2, RPN2, RPP30, RPS10-NUDT3, RPS23, RPS24, RPS29, RPS3, RPS3A, RPS6, RPS6KA2, RPS6KB1, RPUSD2, RPUSD3, RSF1, RSRP1, RUBCN, RUNX1, S100PBP, SAMM50, SAP130, SAP30L, SARM1, SBF2, SCAF11, SCAF4, SCAMP4, SCLT1, SCO2, SDC4, SDCCAG8, SDHA, SDHAF4, SEC11C, SEC14L1, SEC22C, SEC23IP, SEC31A, SEH1L, SEL1L, SELENOS, SEMA4A, SENP6, SERAC1, SERF2, SETD3, SETD5, SETDB1, SETDB2-PHF11, SF1, SFPQ, SFT2D1, SFXN5, SGK3, SH3RF3, SHROOM1, SHTN1, SIK3, SIKE1, SIMC1, SIN3B, SIPA1L1, SIPA1L3, SLC11A2, SLC12A9, SLC15A4, SLC1A3, SLC20A2, SLC22A15, SLC22A23, SLC22A5, SLC25A51, SLC2A11, SLC30A9, SLC33A1, SLC35A2, SLC35D2, SLC37A1, SLC38A10, SLC38A12, SLC38A6, SLC39A3, SLC39A9, SLC44A1, SLC4A8, SLC66A3, SLC68A1, SLC6A6, SLC9A9, SLC9B2, SLCO3A1, SLF2, SLTM, SMAD2, SMAP1, SMARCA2, SMG5, SMG6, SMG7, SMIM7, SMIM8, SMYD4, SNAPC5, SNF8, SNRNP35, SNTB2, SNU13, SNX1, SNX13, SNX21, SNX24, SNX5, SNX6, SOD2, SON, SP100, SP110, SP140L, SPG7, SPHK2, SPOCD1, SPTLC1, SQOR, SQSTM1, SRC, SRCAP, SRGAP2, SRP19, SRPK2, SRSF9, SSH1, SSH2, SSU72, ST20-MTHFS, ST3GAL1, ST6GALNAC6, ST7, ST7L, ST8SIA4, STAG2, STARD4, STAT1, STAT6, STAU1, STAU2, STK11, STK32C, STK4, STOM, STT3B, STX2, STX3, STX4, STX8, STXBP3, SUCLG1, SUFU, SUGP2, SUN1, SUPT16H, SURF1, SVIP, SYCE1L, SYMPK, SYNCRIP, SYNJ1, SYNJ2, SYNJ2BP-COX16, SYT17, TAB1, TACC1, TAF15, TAF1D, TAF4, TAF5L, TAOK2, TARDBP, TATDN1, TAX1BP1, TBC1D1, TBC1D10B, TBC1D20, TBC1D22A, TBC1D5, TBP, TCAF1, TCAIM, TCEA2, TCF3, TCFL5, TCOF1, TDP2, TDRD3, TDRKH, TERF2, TESK2, TFDP1, TFPI, TGFBI, TGFBRAP1, TGIF2-RAB5IF, THEM4, THRA, TICAM2, TIRAP, TM2D3, TM9SF1, TMC6, TMCC1, TMCO4, TMED7-TICAM2, TMEM164, TMEM181, TMEM201, TMEM222, TMEM248, TMEM254, TMEM255B, TMEM41B, TMEM62, TMEM91, TMIGD3, TMLHE, TMPO, TNFAIP8L2-SCNM1, TNFRSF1A, TNFSF12-TNFSF13, TNIK, TNIP1, TNPO1, TNRC18, TNS3, TOP1, TOR1AIP2, TOR1B, TP53I3, TPCN1, TPK1, TPM3, TPST2, TPT1, TRABD, TRAF1, TRAF7, TRAK1, TRAPPC9, TRIM4, TRIO, TRIOBP, TRPM4, TRPS1, TRPV1, TSFM, TSG101, TSLIG1, TSPAN14, TSR1, TTBK2, TTC17, TTC39B, TTC39C, TTC7A, TTL, TTLL11, TTLL4, TUBB6, TUBGCP3, TUFT1, TUT7, TVP23C, TXK, TXNDC12, TXNL4B, TXNRD1, UBAC2, UBAP2L, UBE2D4, UBE2E2, UBE2I, UBE2K, UBE3B, UBE3C, UBE4B, UBIAD1, UBOX5, UCHL5, UGCG, UHRF2, ULK2, UMAD1, UNC50, UNK, UNKL, UPF3A, UQCC1, UQCRB, URGCP-MRPS24, URI1, USB1, USF3, USP12, USP19, USP31, USP33, USP34, USP4, USP48, USP6NL, VAC14, VAMP4, VASH1, VCF2, VDR, VPS13A, VPS16, VPS26B, VPS37B, VPS50, VPS8, VRK3, VSIG10, VTI1A, VWA5A, WAC, WASHC4, WBP4, WDFY1, WDFY3, WDPCP, WDR33, WDR37, WDR4, WIPF1, WIPI1, WLS, WNK1, WSB1, WSB2, WTAP, WWOX, XPNPEP3, XPO5, XRCC3, YAF2, YBX3, YEATS2, YIF1B, ZBTB1, ZBTB25, ZBTB44, ZC3HAV1, ZCCHC10, ZCCHC14, ZCCHC2, ZDHHC24, ZDHHC3, ZDHHC8, ZEB2, ZFHX3, ZFP41, ZFP64, ZFPL1, ZFTRAF1, ZFYVE28, ZHX1-C8orf76, ZMYM1, ZMYM3, ZMYM4, ZNF100, ZNF106, ZNF124, ZNF141, ZNF169, ZNF197, ZNF226, ZNF24, ZNF25, ZNF254, ZNF264, ZNF280D, ZNF283, ZNF318, ZNF33A, ZNF394, ZNF397, ZNF414, ZNF430, ZNF431, ZNF438, ZNF451, ZNF517, ZNF529, ZNF573, ZNF605, ZNF621, ZNF638, ZNF652, ZNF655, ZNF660-ZNF197, ZNF678, ZNF710, ZNF713, ZNF714, ZNF721, ZNF736, ZNF746, ZNF765-ZNF761, ZNF780A, ZNF791, ZNF81, ZNF816-ZNF321P, ZNF83, ZNF836, ZNF862, ZNF875, ZNHIT3, ZRSR2, ZSCAN2, ZSCAN5A, ZSWIM6, ZXDC
